Paper: PMC12343744
Gene lists read by software from the paper's tables and supplementary files (Rummagene). Names were converted to human gene symbols, whatever the organism studied; row order is not kept.

Column: 109_2025_2556_MOESM2_ESM.docx-0-Gene_OMIM
Genes (27): ADCY1 ANOS1 ATP1A2 ATP6V1C2 CACNA1D CBL CDC14A CHSY1 CISD2 COL9A2 DMD DSPP EDN3 EPG5 EYA4 FGFR3 GATA3 GRHL2 HGF IFNLR1 JAG1 MASP1 MGP PEX26 RAI1 SPNS2 TMIE
